Source: Rummagene, which extracts columns of genes from supplementary tables. Genes are given as human symbols even where the study used another organism, and not in the table's order.

Genes (399): ABCF1, ABHD5, ACER3, ACOX1, ACTR10, ADD3, ALS2, ALYREF, ANKEF1, AP5Z1, APC2, API5, APOOL, ARHGAP21, ARHGAP31, ARHGDIA, ARIH1, ARL10, ASAH2B, ASAP1, ASCC3, ATAD3B, ATG14, ATG4A, ATG9B, ATP5PB, ATP6V0A1, ATP6V0E1, ATRIP, BCL2L1, BCLAF1, BICD1, BIRC6, BRF2, BRMS1, BSDC1, C11orf58, C19orf47, C8orf82, CAMSAP2, CBR1, CCDC14, CCDC86, CCL5, CCNE2, CCSER2, CDC42BPB, CDK10, CDS2, CEP164, CEP170B, CHPF2, CHRNA5, CISD2, CLIP1, COL16A1, COMMD1, COMMD9, COX11, CREB3, CREM, CTC1, CTTN, CUL9, CXCL8, CYB5R1, CYCS, DAP3, DCTN2, DDX27, DDX56, DFFA, DGCR8, DHDDS, DHX35, DHX37, DNAJB2, DNAJC25, DNAJC8, DNLZ, DNTTIP2, DOLK, DOP1A, DPH2, DPH3, DUSP14, DYNLL1, DYNLL2, E2F6, ECHDC1, EGR3, EIF2AK2, EIF2S1, EIF4E3, EIF4G1, EIF4G2, EIF5, EMC4, EPOP, ERAP2, ERI3, ERVK3-1, EVC, EXOC7, FADS3, FAM217B, FAM219A, FAM47E-STBD1, FASTKD5, FECH, FERMT3, FHIP2A, FLAD1, FLYWCH1, FTH1, FTSJ3, FUS, FZD3, GAB2, GADD45A, GAGE12G, GCH1, GEN1, GFM1, GLYR1, GNA11, GNPDA2, GNPNAT1, GORASP1, GPATCH2L, GPATCH3, GPATCH4, GRWD1, GTF2H2, GTF3C4, HACL1, HARS1, HNRNPAB, HOOK3, HRAS, HSPA1B, HSPA9, HSPBP1, ICE2, IDH1, IDH3A, IDS, IFI35, IFI44, IFIH1, IL17RC, INO80B, INTS4, ISCU, ITPA, ITPKC, JOSD2, KANSL3, KCNC4, KCNH4, KCTD2, KIAA0513, KIAA1143, KLC2, KLHL21, KPNA1, L1CAM, LGALS8, LMNA, LPCAT2, LRP1, LRP6, LRRC8A, LSM10, LUZP1, LY75-CD302, MAGEA10, MANEAL, MAP1LC3B, MAPK9, MAPKBP1, MCM6, MEA1, MET, MFSD2A, MFSD8, MICAL3, MIDN, MLF2, MPHOSPH10, MREG, MRPL27, MRPL4, MRPS12, MRTO4, MSTO1, MVP, NAA20, NBN, NBPF20, NBPF3, NDUFAF8, NECAP1, NETO2, NFKB2, NINJ1, NIT2, NLRC5, NOL6, NOL8, NOLC1, NOP16, NOP2, NPLOC4, NPRL2, NSFL1C, NSMAF, NUMBL, NUP42, OPA3, ORC4, OSER1, OSGIN1, OVCA2, OXNAD1, PAK1IP1, PANX1, PANX2, PARP11, PARP14, PCDH1, PCNA, PCYOX1L, PCYT1A, PDCL3, PDE12, PEDS1, PEDS1-UBE2V1, PELO, PGAM5, PHF1, PHLDA1, PIGA, PIGW, PITHD1, PITRM1, PNKP, PNO1, POLK, POLR2C, POLR2J3, POLR2K, POLR3F, PPIF, PPIP5K1, PPP1R11, PPT1, PRDM4, PRKAG2, PRPF31, PRPF39, PRSS2, PSMA1, PSMD7, PSMD8, PSMD9, PSME3, PTDSS1, PVR, RABEPK, RBBP9, RBM12, REV1, RFC2, RFK, RIMS3, RINT1, RIT1, RNF25, RPP40, RPS6KA4, RPS6KC1, RPS6KL1, RPTOR, RRP12, RRP36, RRP9, RSRC2, RSU1, RTN3, SAMD9L, SAT1, SCAMP3, SCFD2, SDR42E1, SELENOI, SERPINB8, SF3B4, SFXN2, SFXN5, SH3BP4, SHC1, SIRAL1, SIRT2, SLC30A6, SLC35A4, SLC35D4, SLC35F6, SLC36A1, SLC36A4, SLC38A9, SLC52A2, SLC61A1, SLC7A6, SLFN13, SMIM10L1, SNCAIP, SPHK1, SQSTM1, SRM, SRRT, ST13, STK11IP, STUM, STX18, STX3, STXBP4, SUGP1, SUPT6H, SYNE1, SYT11, TACC1, TACC2, TAF6L, TBL3, TESK1, TET2, THUMPD2, TIMM10, TIMM44, TIMM50, TLR9, TMED5, TMED7-TICAM2, TMEM138, TMEM18, TMEM237, TMEM41B, TMEM62, TNFRSF9, TNRC6B, TOE1, TOGARAM1, TOM1, TOMM40, TRAK2, TRAPPC10, TREX1, TRIM5, TRMT1, TRPV3, TSN, TSSC4, TTC31, TTC7B, TUBB2A, TUBB4B, TUBGCP5, TWF1, TXNDC9, UBFD1, UBIAD1, UBR1, UBR4, UMPS, UPP1, URB2, USP38, USP54, UTP11, VAPB, VPS33B, WDR46, WFS1, ZFAND2A, ZFAND5, ZHX1, ZMPSTE24, ZNF10, ZNF142, ZNF326, ZNF343, ZNF35, ZNF562, ZNF641, ZNF71, ZNF81, ZNRD2, ZSCAN26
Column: pnas.2018229118.st01.xlsx-Biomath_clusters-Table_1_Transcript_cluster_obtained_by_Markov_Stability_on_the_gene-to-gene_similarity_network

Genes (478): AAGAB, AAMP, AARSD1, ABCB6, ABCB8, ABCD3, ABCF2, ABHD4, ACD, ACOT13, ACSL5, ACTB, ACTL8, ADRM1, AIFM2, AK2, ALAS1, ALDH3A2, ALKBH6, AMD1, ANAPC7, ANKRD23, ANKRD39, ANXA2, ANXA7, AP2B1, AP3S2, AP4B1, AQP3, ARHGAP39, ARMC6, ARPIN-AP3S2, ATP6V0D1, ATP6V0E2, ATP6V1A, B4GALNT1, BABAM1, BAG2, BAG3, BDH1, BICDL1, BICRA, BID, BLTP3B, BLVRB, BLZF1, BOLA2B, BORCS8, BZW1, C15orf40, C19orf44, C1orf216, CALM1, CAMK2G, CAPNS1, CASKIN2, CASP8AP2, CBR3, CC2D1B, CCDC47, CCT3, CDC123, CENPT, CFAP298, CHAC2, CHCHD2, CHI3L1, CHMP2B, CIAPIN1, CISD1, CLN3, CLPB, CLPTM1, CLTB, CMC2, CNPY4, COA6, COPS6, CRYZ, CSRP1, CTNNBL1, CTSD, CYB561D2, CYB5B, CYB5D1, CYP4F11, CYP51A1, CYREN, DBNL, DCAF13, DCTN3, DCTPP1, DCUN1D4, DCUN1D5, DDI2, DDRGK1, DDX1, DEPDC5, DGAT2, DGKB, DGKG, DHX16, DHX29, DHX9, DIAPH1, DISP2, DLAT, DLD, DNAJA1, DNAJC17, DNAJC2, DNAJC6, DOCK4, DPAGT1, DPP3, DRG1, DTYMK, DYNC1H1, DYNC1LI1, EBNA1BP2, ECPAS, EIF2B3, EIF6, ELAC2, ELMO1, EMC3, EMG1, EPDR1, EXOC6B, EXOSC4, FABP5, FAH, FAM171B, FAM53B, FASTKD2, FDX2, FEN1, FERMT1, FIGNL1, FLNA, FLVCR1, FTL, FTO, G3BP1, GABARAPL1, GCLM, GCNT3, GDE1, GEMIN5, GET3, GGA3, GINS4, GLA, GLIPR1, GLRX, GLRX2, GLRX3, GLRX5, GMNN, GNPTAB, GPAT3, GPD1, GPR55, GPS1, GSR, GTF2H2C, GTF3C6, GTSF1, GULP1, HEATR5A, HGS, HIGD1A, HIPK2, HMBS, HMGCS1, HMOX1, HNRNPM, HNRNPU, HOMER1, HPD, HSD17B10, HSD17B12, HSP90AA1, HSP90AB1, HSPA1A, HSPA4, HSPA6, HSPE1, HTATIP2, IDE, IFT54, IFT56, IPO13, ITGB1BP1, ITPK1, KATNB1, KATNIP, KIAA0319, KIF21A, KLHL18, KPNA3, KRT16, L3MBTL2, LARP4, LDLR, LGALS9C, LIMK1, LIMS1, LNPK, LOC102724594, LPXN, LRP8, LRRFIP2, LSG1, MAP7D1, MAPRE2, MAPRE3, MED27, MED31, METTL8, MFSD1, MMP13, MNMIP1, MON1A, MPDU1, MPV17L2, MPZ, MRPL1, MRPL19, MRPL47, MRPL52, MRPS11, MRPS7, MSANTD3, MSH6, MSN, MSRB1, MYL6, MYL6B, NAA38, NAA50, NAP1L2, NCAM1, NCF2, NCLN, NDUFA6, NDUFB9, NDUFS6, NECTIN1, NEK1, NLRP2, NLRP7, NME1, NME1-NME2, NME7, NMT1, NOL11, NOP56, NPL, NQO1, NQO2, NSDHL, NUDC, NUDCD1, NUDT9, NUP153, NUP155, ODC1, OGFOD1, ORC3, ORMDL2, OSGEP, P4HA2, PA2G4, PAFAH1B1, PDSS1, PDZD11, PELI3, PEPD, PFDN6, PFN1, PGD, PHTF1, PIK3R1, PIR, PLAA, PLBD2, PNP, PNPLA5, PNPO, POLE3, POLE4, POLR1A, POLR1C, POLR2F, POLR3E, POLRMT, POMP, POMT2, POP1, POP4, PPP4R1, PPP6R1, PRDX1, PRDX6, PRELID1, PRMT5, PROCR, PRP4K, PSMA2, PSMA3, PSMA4, PSMA6, PSMA7, PSMB1, PSMB2, PSMB3, PSMB4, PSMB5, PSMB6, PSMB7, PSMC1, PSMC2, PSMC3, PSMC4, PSMC5, PSMC6, PSMD1, PSMD11, PSMD12, PSMD13, PSMD14, PSMD2, PSMD3, PSMD4, PSMD6, PSME2, PSME4, PTGES2, PTP4A2, R3HDM1, RAB39A, RAB5IF, RANBP1, RBL1, RBM19, RBM25, RDH11, RELL2, REXO2, RITA1, RLIG1, RNASEL, ROM1, RPA2, RPL26L1, RPP21, RPP30, RPS6KA1, RTCB, RTN4, RTN4RL2, S100A11, SAMHD1, SCPEP1, SDSL, SEC13, SEC16B, SEM1, SEPTIN1, SFN, SH3BGRL3, SKP1, SLC12A7, SLC27A4, SLC38A5, SLC38A7, SLC5A6, SLX1A, SNF8, SNRPD3, SOAT1, SOD1, SOD2, SPNS1, SPR, SPRYD7, SPSB1, SPTLC2, SQOR, SRGN, SRSF1, SRSF3, SRSF7, SRXN1, SSNA1, SSX2IP, STAG1, STX4, SULT1A1, SYNCRIP, TALDO1, TANGO2, TBC1D24, TBCA, TBCB, TBCE, TBK1, TFRC, THTPA, TIMM8B, TINAGL1, TIPIN, TM2D2, TMEM126B, TMEM201, TMEM205, TMEM208, TMEM63C, TMX2, TNFRSF8, TOMM5, TOP1, TP53BP1, TPM3, TRAPPC2L, TSLIG3A, TTC1, TTC22, TTC4, TUBA1C, TUBB4A, TUBG1, TXN, TXNL1, TXNRD1, TYMP, TYRO3, TYW5, U2AF1, UBAP2L, UBE2A, UBE2G2, UBE2K, UBE2L3, UBE2M, UBQLN1, UBQLN2, UBR3, UBXN4, UFD1, UGT2A1, UNC45A, UNG, UROD, USP14, USP39, USP5, UTP20, UXS1, VASH2, VBP1, VCP, VDAC3, VMP1, VPS29, VPS53, WDR7, WDR74, WDR77, XRCC6, YWHAG, ZC3HC1, ZHX2, ZNF771, ZNG1B, ZNG1E, ZNG1F
Column: pnas.2018229118.st01.xlsx-Biomath_clusters-Unnamed_1

Genes (343): ABCF3, ABHD16A, ACAT2, ACLY, ACOT7, ADAM23, ADCY5, AFAP1L2, AHSA1, AIF1L, AK4, ALS2CL, AMPD3, ANLN, ANP32E, ANXA13, APLN, ARF3, ARHGAP11A, ARHGEF3, ASB2, ASF1A, ASF1B, ASXL3, ATAD2, ATP5MC1, AUP1, AURKA, AURKB, BIRC5, BLM, BLVRA, BNIP3, BOLA3, BRCA1, BRCA2, BRI3BP, BSCL2, BUB1, BUB1B, C2CD4A, CACNG4, CCNA2, CCNB1, CCNB2, CCNF, CDC20, CDC25A, CDC45, CDC6, CDCA2, CDCA3, CDCA5, CDCA7, CDH24, CDK1, CDKN1C, CDT1, CENPA, CENPF, CENPI, CENPM, CENPP, CENPS, CENPU, CEP55, CEP78, CETN2, CHAF1A, CHEK1, CHORDC1, CIP2A, CIT, CKS2, CLSPN, CLTC, CLU, CMKLR1, COXFA4, CRYBB1, CSE1L, CSTB, CX3CR1, CXCR3, DCP2, DDIAS, DDX46, DEPDC1B, DEPP1, DHCR24, DHCR7, DHFR, DLGAP5, DNMT1, DOK6, DPCD, DTL, DYNC2I2, E2F1, E2F2, E2F3, E2F8, EBP, ECT2, EEF2KMT, EGLN3, EMP2, ENO1, ENOSF1, EPB41L1, ERG28, ESCO2, ESPL1, EXO1, EXOSC2, FAM111B, FAM161A, FANCI, FASN, FASTK, FBXL6, FDPS, FGD6, FIRRM, FOXM1, G6PD, GBA1, GBE1, GINS1, GINS2, GINS3, GPATCH8, GPM6B, GTSE1, HAUS7, HELLS, HJURP, HMGCR, HMGN2, HMMR, HSPA4L, HSPA8, HSPB1, HSPH1, IDI1, IGFBP3, IKBKE, INCENP, INSIG1, INTS7, INTS8, IPO4, JPT1, KCTD12, KIAA1671, KIF11, KIF14, KIF15, KIF18B, KIF20A, KIF20B, KIF22, KIF23, KIF2C, KIF4A, KIFC1, KNL1, KPNA2, KRT15, KRT6C, KRT7, KRT86, LIG1, LMNB1, LRRC20, LRRK1, LSS, MACROH2A1, MAX, MCM10, MCM2, MCM3, MCM4, MCM5, MCM7, MCM8, ME2, MELK, MGLL, MGST1, MICALL2, MKI67, MLKL, MMS22L, MPP1, MPZL1, MRPL35, MSMO1, MVK, MYB, MYBL2, MYLIP, MYOF, NAA10, NAA15, NASP, NCAPG, NCAPH, NDC1, NDC80, NDUFAF3, NDUFB2, NDUFS5, NEK2, NHSL3, NKTR, NRCAM, NUAK2, NUP205, NUSAP1, OLFML2B, ORC1, ORC6, PACSIN1, PARPBP, PBK, PCLAF, PCP4, PCSK9, PEG10, PFKFB4, PGAM1, PHB1, PIF1, PIK3R3, PKM, PKMYT1, PLA2G2D, PLA2G4D, PLEKHG3, PLK1, PLXNA4, POLA1, POLA2, POLD3, POLE2, POLR3H, PPP1R16A, PPP2R1B, PRC1, PRDX2, PRPS1, PRR13, PSMC3IP, PTPRT, PVALB, PYCR3, RAB42, RACGAP1, RAD51, RAD51C, RAD54L, RASAL1, RBM39, RECQL4, RFC3, RFC4, RMI1, RRM1, RRM2, RTEL1, RUMY1, RUMY3, RUVBL1, RUVBL2, SACK1D, SAPCD2, SCARB1, SECTM1, SGO2, SHCBP1, SKA1, SKA3, SLC25A10, SLC2A6, SLC35B1, SLCO2B1, SLIRP, SMC1A, SMC2, SMC4, SNRNP25, SORD, SPAG5, SPART, SPC24, SPC25, SPDL1, SPP1, SQLE, SRP14, STIL, STIP1, STMN1, SUV39H2, TACC3, TCF19, TEDC2, TESC, THOP1, TICRR, TIMELESS, TK1, TMPO, TNFRSF25, TNS3, TOMM40L, TONSL, TOP2A, TPGS2, TPX2, TRA2B, TRIM37, TRIP12, TRIP13, TRMU, TTK, TUBA1B, TUBA4A, TUBB2B, TXNIP, TYMS, UBE2T, UHRF1, WDHD1, WDR62, WDR76, YWHAB, YWHAQ, ZDHHC16, ZNF584, ZW10, ZWINT
Column: pnas.2018229118.st01.xlsx-Biomath_clusters-Unnamed_2

Genes (430): ABCA2, ABCG2, ABRAXAS1, ABTB1, ACBD4, ACP3, ACP5, ACSF2, ACSS1, ACSS2, ACVR2B, ACY1, ADA, ADARB1, ADGRB1, ADGRG5, AGK, AKAP19, AKR7A2, ANGPTL4, ANKRD29, ANKRD44, APBB2, APOBEC3B, APOL1, APOL2, ARHGAP17, ARHGAP24, ARHGAP8, ARK2C, ARMH4, ASPM, ATP10A, ATP6V1C2, BAZ2B, BCL11A, BEST3, BHLHE40, BMP1, BMP6, BTBD2, BTG2, BTN3A2, BTN3A3, C21orf58, C2orf81, CA9, CALHM6, CALM3, CAPNS2, CARNS1, CASP10, CAV1, CCDC112, CCDC18, CCDC28A, CCNG2, CD180, CD38, CD86, CDCA7L, CDCA8, CDH2, CDHR1, CELF2, CENPE, CENPH, CFH, CHID1, CHMP7, CHN2, CHTF18, CKB, CKS1B, CLCN5, CLDN7, CLEC2B, CLK1, CLK3, CLK4, CNN2, CNPY1, COMTD1, CPED1, CR2, CSNK1G3, CXADR, CXXC4, CYBA, CYP1A1, CYSLTR1, CYTIP, DDIT4, DEPDC1, DGKH, DHRS3, DIAPH3, DISP3, DNAH11, DNMT3A, DOCK8, DPYD, DSP, DUT, EDA, EIF4A2, ELF3, EMID1, ENKD1, ENTPD8, EPS8, ESPN, ETV4, FAM117A, FAM13A, FAM156B, FAM178B, FAM219B, FAM3B, FAT1, FBXL20, FBXO32, FBXO46, FCGBP, FGD2, FGF13, FLOT2, FMN1, FOXD1, FOXP2, FSTL4, FUT6, FXR1, GABRG2, GAGE2E, GALNT13, GAMT, GAS2, GATD3, GATM, GDA, GGH, GIMAP4, GLCCI1, GLIS2, GLMP, GLUL, GMFG, GNAI1, GPAT2, GPR157, GPR15LG, GPR160, GPRC5D, GPSM2, GPX1, GPX7, GRB7, GRIN1, H2AC18, H3-3A, H4C5, HBP1, HDAC7, HEATR5B, HIBADH, HMGB1, HMGB2, HMGB3, HMGCL, HSD17B11, HSDL2, IDH2, IFNAR2, IFNLR1, IGIP, IKBKB, IL5RA, IMPDH2, IQGAP2, IQGAP3, ITGAM, ITGB5, ITM2C, JUP, KCNK12, KCNMB2, KCNQ1, KCNQ3, KCNT1, KDM3A, KISS1R, KLHL24, LDHD, LEFTY2, LENG9, LETMD1, LHPP, LILRA4, LILRB1, LIMD1, LINGO3, LRRC26, LRRC32, LSP1, LTB, LTB4R, LY86, MAB21L4, MACROD2, MAMDC4, MANBA, MARCKSL1, MARVELD3, MAST4, MATN2, MED28, MEF2C, MEGF6, MERTK, METRN, METTL27, MIF, MME, MMP17, MORC1, MPI, MSH5, MSI2, MUC1, MYBPC2, MYCL, MYLK, MYO10, MYO1F, MYO6, MYO7A, MYOC, MYOM1, MZB1, NAPEPLD, NARF, NATD1, NCAPD2, NCAPG2, NCF1, NCF4, NDNF, NDRG1, NDUFA7, NFIX, NLGN1, NOA1, NR1D1, NRM, NUDT8, NUF2, NUP210, OBSCN, OLIG1, ORAI3, OTUD1, OXCT1, OXR1, P3H2, P4HA1, PACS1, PADI2, PAIP2B, PAM, PAQR3, PATJ, PDGFB, PDS5B, PEAK1, PECAM1, PHF19, PHF21A, PIEZO2, PIGR, PIK3CD, PIK3IP1, PIM2, PITPNM2, PLAC8, PLAG1, PLCG2, PLCH2, PLD4, PLEKHB1, PLEKHG7, PLXND1, PNRC1, POLL, POLM, POLQ, POLR1D, POTEE, POTEI, POTEJ, PPFIA4, PRKCA, PROX1, PRR11, PRSS16, PSD3, PTK2B, PTP4A3, PTPN2, PTTG1, RAB26, RAB43, RABGAP1L, RAPGEF5, RASA1, RB1, RBMS2, RCBTB2, RCCD1, RCSD1, RERE, RGL2, RGPD1, RGS1, RIPOR2, RMI2, RNASE6, RNASEH2C, RNF44, RNPC3, RORC, RPN2, RSRP1, RUBCNL, RUMY2, RUMY4, S100A4, S100PBP, SCARB2, SEC11A, SELENON, SELENOP, SERPINH1, SETBP1, SFTPA1, SFTPA2, SHISAL2A, SINHCAF, SLC15A1, SLC25A45, SLC2A3, SLC2A4RG, SLC2A5, SLC35E2B, SLC37A4, SLC4A4, SLC6A8, SLX1B, SMN2, SMTN, SNAPC3, SOX11, SPATA6, SPATC1, SPSB3, SRGAP2, ST3GAL6, ST6GALNAC1, STARD5, STMN3, STS, SUCNR1, SULT1A3, SULT1A4, SUSD3, SYNGAP1, TAPBP, TBC1D3, TBC1D9, TBX6, TCIRG1, TCN2, TCP11L2, TECR, TERT, TEX19, TIPE1, TJP3, TKFC, TLN2, TMEM107, TMEM143, TMEM255B, TMEM61, TMEM63A, TMSB10, TMT1A, TNFAIP8, TNFRSF1B, TNFSF13, TNIK, TNS1, TPD52, TRAF3IP3, TRERF1, TROAP, TSPAN9, TSPOAP1, TTF2, TXLNB, TXNDC16, UBB, UBE2F, UGCG, UGGT1, ULK1, ULK3, UNKL, UQCRH, WDR72, WDR90, XKRX, XPNPEP3, ZBTB34, ZNF385A, ZNF516, ZNF581, ZNF681, ZNF709, ZNF775
Column: pnas.2018229118.st01.xlsx-Biomath_clusters-Unnamed_3

Genes (542): ABHD14B, ACAD10, ADAM28, ADGRE5, ADGRG1, ADPRHL1, AGO4, AGRN, AKNA, ALCAM, ALDH6A1, ALOX5, ANKMY1, ANKRD11, ANKRD36B, ANKRD36C, ANKRD37, ANO9, ANTXR2, AP1S2, APOL3, ARHGAP4, ARHGAP45, ARHGEF10L, ARHGEF9, ATP2A1, ATP2A3, ATRAID, ATXN7, BACH2, BBS2, BIN2, BIVM-ERCC5, BLK, BRAF, BTD, BTN2A2, BTN3A1, C8orf33, CACFD1, CADPS2, CAMK1D, CAPN3, CARF, CARS1, CBLB, CBX7, CCDC39, CCDC85B, CCR2, CCT6B, CD37, CD40, CD48, CD74, CD82, CDK18, CEP57, CERCAM, CERKL, CES3, CHKB, CIITA, CIRSR, CLSTN3, CLYBL, CNNM3, CNPY3, COG6, COL24A1, COL4A4, CPNE7, CREB3L2, CREB3L4, CREBRF, CREBZF, CRIP1, CROCC2, CSNK2A2, CTNNA3, CUX1, CXCL16, CYB5D2, CYBB, DAAM2, DAPK1, DCAF11, DCC, DDAH2, DENND1B, DENND1C, DENND3, DERL3, DGKD, DHTKD1, DIP2C, DNASE1L1, DOCK6, DOK5, DPM3, DPP7, DTNA, DUSP22, ECI1, EEF1A1, EEF2, EIF3CL, EIF3E, EIF3F, EIF3H, EIF3L, EIF4B, ELAPOR2, ELP2, EPSTI1, ERP29, ETV1, EVI2A, EVL, EXD3, EZH1, FAM193B, FAM227B, FAM89B, FAM8A1, FANCD2, FBXL8, FBXW8, FKBP11, FKBP8, FN1, FNDC10, FNDC3A, FOXO4, FRY, GAB1, GABPB2, GALNT3, GAS6, GATAD1, GBP2, GINM1, GK5, GM2A, GNAS, GOLGA8B, GPAA1, GPR171, GPSM1, GPSM3, GPT, GRAMD1A, GRK2, GRN, GRPEL2, GTF2IRD2B, GUSB, H1-0, H1-10, H2AC11, H2AC8, H2BC15, H2BC18, H2BC26, H2BC5, H3C10, H4C14, HAGHL, HAUS5, HDAC4, HDAC5, HDAC9, HECA, HGF, HIGD2A, HLA-DPA1, HMGXB4, HOOK2, HRK, HSPB7, HSPG2, HTR2C, ICAM3, ICAM4, ICAM5, IGBP1, IGF1R, IL16, IL1RAP, IL3RA, INPP4A, INPPL1, INSR, IRS2, ISYNA1, ITGA4, ITGA5, ITGAL, ITGB4, ITGB7, ITM2B, IVNS1ABP, JAK3, JAZF1, JCHAIN, JDP2, JSRP1, KCND1, KDM7A, KLF10, KLF2, KLF9, KMT5C, KNTC1, LCAT, LGALS9, LILRA2, LMNTD2, LMO4, LPIN2, LPL, LPP, LTA4H, LTBP3, LUC7L3, LY6E, LY75, LYL1, MACROD1, MAFF, MAGEA6, MAP3K1, MAP4K1, MBD6, MC1R, MCEE, MCTP2, MCUB, MICAL1, MID1IP1, MOCS1, MOSPD2, MPHOSPH9, MPST, MPV17L, MRNIP, MTHFD2, MTHFR, MTRR, MXRA7, MYDGF, MYO15A, MYO1E, MYRF, MZT2A, MZT2B, N4BP2, N4BP2L1, NACA, NAV2, NCBP3, NCMAP, NEK3, NFATC2, NFKBIL1, NHLRC3, NOL3, NOXA1, NPC2, NPHP3, NPIPA1, NPIPB5, NPTXR, NPW, NRBP2, NRDE2, NREP, NUPR1, OAS1, OPTN, OSBPL6, P2RX1, P2RX4, P4HB, P4HTM, PABPC1, PABPC4, PAEP, PALM2AKAP2, PARD3, PCCA, PCED1A, PCMTD1, PCSK4, PDCD4, PDE1B, PDE3B, PDE7A, PDIA4, PDIA5, PDLIM1, PELI2, PFKFB2, PGM5, PHYH, PHYKPL, PI15, PIK3C2A, PLCB1, PLCH1, PLCL1, PLCXD1, PLEKHA1, PLP2, PLXNC1, PNISR, PNPLA2, POLI, POU2F2, PPIB, PPP1R3E, PRAF2, PRDM15, PRDM5, PRDX4, PREX1, PRKCB, PRKCSH, PTEN, PTPRC, R3HDM2, RAB33B, RACK1, RAD50, RAG1, RALGPS2, RASA4B, REPS2, RGPD2, RGPD3, RGS6, RHCE, RHOC, RICTOR, RMP64, RNF19A, RNF41, ROR2, RORA, RPH3A, RPL10A, RPL11, RPL13, RPL13A, RPL14, RPL15, RPL17, RPL17-C18orf32, RPL18, RPL18A, RPL22, RPL23, RPL23A, RPL24, RPL26, RPL27A, RPL28, RPL29, RPL31, RPL32, RPL34, RPL35A, RPL36, RPL36A, RPL37A, RPL4, RPL41, RPL5, RPL6, RPL7, RPL7A, RPLP2, RPS10-NUDT3, RPS11, RPS15, RPS15A, RPS16, RPS17, RPS2, RPS24, RPS25, RPS27, RPS28, RPS29, RPS3, RPS3A, RPS4X, RPS6, RPS6KA5, RPS7, RPS8, RRAS, RTN2, RTTN, RYR1, SAMD12, SATB1, SCAMP5, SCN2A, SCNN1B, SCNN1G, SDHAF4, SEC31B, SELL, SEMA3A, SEMA3D, SGSH, SH2D3C, SH3BGRL, SHANK3, SIL1, SIRT5, SLC12A4, SLC12A6, SLC22A23, SLC22A31, SLC25A16, SLC25A6, SLC2A11, SLC44A2, SLC44A5, SLC9A3, SLC9A5, SMIM11, SMPD3, SND1, SNX18, SNX30, SORT1, SOX8, SP140, SPAG4, SPDYE2, SPG11, SPINT2, SPRED1, SPTB, SSBP2, SSR3, ST3GAL1, ST6GAL1, STARD9, STAT5A, STK24, SULF2, SUMF2, SUN1, SUN2, SYNE2, TAF1D, TANC1, TAPT1, TARS1, TBC1D3D, TCTN1, TENM4, TEP1, TESK2, THAP2, THRA, TK2, TKTL1, TLR6, TMC8, TMEM129, TMEM140, TMEM184A, TMEM187, TMEM238, TMEM256, TMEM258, TMEM39A, TMEM45A, TMEM71, TMEM8B, TMEM91, TMPRSS11E, TMPRSS13, TNFRSF17, TNFSF4, TNK2, TOMM7, TOP6BL, TPCN1, TRAF3IP2, TRANK1, TRAPPC6A, TRIM38, TRIM66, TSPAN4, TTC39B, TTN, TTYH3, TUT4, TXNDC5, UAP1L1, UBALD2, UBE2B, UBE2H, UBE2J1, UPK3BL1, USF2, USP49, USP9Y, UTRN, UVSSA, VAV3, VEGFA, VTI1B, WBP1, WDR26, WDR45, WDTC1, XYLT1, ZBED6, ZBP1, ZBTB10, ZBTB25, ZC3H11A, ZC3H6, ZDHHC2, ZFAND3, ZNF277, ZNF33B, ZNF490, ZNF514, ZNF580, ZNF703, ZNF717, ZNF776, ZNF862, ZNF875
Column: pnas.2018229118.st01.xlsx-Biomath_clusters-Unnamed_4

Genes (312): AARS1, ABCA1, ABCA5, ABCG1, ACAD11, ACSM3, ADA2, ADAM8, ADAMTS13, ADGRG2, ADM2, ADNP2, AEN, AFDN, ALDH1L2, ALDH3B1, ALOX5AP, ANKRA2, ANKRD24, ANKRD36, ANXA1, APOL6, ARGLU1, ARMC2, ASNS, ASS1, ATF3, ATF4, ATF5, ATXN2L, AZGP1, BAIAP3, BBC3, BCAS1, BCL2, BCL3, BCL6, BHLHA15, BIRC3, BLOC1S2, BMF, BTG1, C1QTNF6, C1orf21, C4A, C4B, CADM1, CALCOCO1, CAPS, CBS, CBX4, CCNB1IP1, CCNG1, CCNL2, CCPG1, CD55, CDK5R1, CEBPB, CEBPG, CHAC1, CHD2, CLCNKA, CLEC2D, CLIC4, COL4A3, COL9A2, CRACR2B, CROCC, CSAD, CTH, CTSF, CTSO, CTSS, CXCR5, CYP2R1, DBN1, DDIT3, DDX5, DEPTOR, DGKE, DIRAS1, DLG3, DMAC2L, DNAH1, DNAJB9, DNAJC4, DNASE2, DNHD1, DUSP8, E2F7, EDEM1, EEF1A2, EFEMP2, EGR1, EIF1, EIF2AK4, EML2, ERAP1, ERBIN, ERMN, ERN1, ERV3-1, ESRP1, EVI2B, FCER2, FCMR, FKBP10, FOS, FOSL1, FOSL2, FUCA1, FUT3, FYN, GAA, GABRG1, GDNF, GIMAP8, GNG7, GOLGA8A, GPCPD1, GPR63, GPT2, GSDMB, GTPBP2, H1-2, H2AC19, H2AC25, H2AC6, H2BC21, HDAC6, HELZ2, HERPUD1, HHATL, HID1, HLA-A, HLA-B, HLA-C, HLA-DRA, HLA-E, HOMER3, HSD11B1, HSF4, HSPA13, ID3, IER2, IFT140, IL10RA, IL24, INHBE, IRAG2, ISY1-RAB43, ITGB2, JAK1, JMY, JUNB, KDM6B, KIF21B, KLHDC8B, KRT8, LAMB3, LAT2, LENG8, LMF1, LTBP4, LTF, MAPK8IP3, MARCKS, MCL1, MDM4, METRNL, MFGE8, MGAT3, MST1, MUC21, MX1, NAT16, NFATC4, NFE2L1, NFKBIA, NIBAN1, NLGN2, NLRP1, NOP53, NPIPB3, NPIPB4, NR1D2, NR4A1, NT5M, NUCB2, NXPH4, OGFRL1, OGT, OPLAH, P2RX7, PABPC1L, PAN2, PAQR6, PARP8, PATL2, PCK2, PCSK5, PDIA2, PDP2, PER1, PER2, PGGHG, PGM3, PHGDH, PHLDA2, PIP5KL1, PKHD1, PLA2G6, PLK3, PLXNA3, PMAIP1, PNOC, PNPLA7, PPP1R15A, PSAT1, PTPN22, RAB11FIP1, RAB39B, RAPGEF2, RASA4, RELB, RHBDD1, RHOBTB3, RNASET2, RNF187, RNF19B, ROR1, RPL12, RPL3, RPS6KA2, RSL24D1, RUNX2, SEC63, SEL1L, SEMA4A, SEPTIN6, SERPINE2, SESN1, SESN2, SGK1, SHMT2, SIAE, SLC15A3, SLC1A5, SLC35E3, SLC3A2, SLC43A1, SLC6A9, SLC7A1, SLC7A11, SLC7A5, SMAD3, SMIM14, SNTB1, SNX22, SOCS7, SORL1, SSR2, STC2, STOM, SYNGR3, SYNM, SYTL1, TBC1D16, TBC1D3C, TENT5C, TFEC, THBS3, TIGAR, TIMP1, TIMP2, TLR7, TMC4, TMEM154, TMEM267, TMEM52, TMEM94, TMTC2, TNFAIP2, TNFRSF10D, TNXB, TP53INP1, TRAF1, TRIB3, TRPM8, TSC22D3, TTLL3, TUBE1, ULBP1, VWA7, WARS1, WDR11, WHRN, WIPI1, YARS1, YPEL3, YPEL5, ZBED3, ZDBF2, ZFAND1, ZFP36, ZFP36L1, ZNF117, ZNF467, ZNF548, ZNF558, ZNF791, ZNF83
Column: pnas.2018229118.st01.xlsx-Biomath_clusters-Unnamed_5

Genes (47): ACVR1C, ALDOA, ANKRD37, BIRC5, CHORDC1, CISH, COMMD8, COPS5, COX6C, CRYGS, ENSA, FLNA, FOSB, FUNDC1, GABARAPL1, H3C2, KLHL7, LAP3, LAPTM4A, MRPL47, NMT1, NR4A1, NXT2, PDE4B, PSMA4, PSMA7, PSMB2, PSMB3, PSMB4, PSMB7, PSMC4, PSMC5, PSMD14, PSMD2, PSMD4, RBM33, RPL41, SLC25A14, SNRPD1, SOD1, STAU2, STX11, SUMO1, TAGAP, TBC1D9, TMC8, ZNF710
Column: pnas.2018229118.st02.xlsx-Shaughnessy-Table_2_Shaughnessy_comparison

Genes (13): ATF4, ATF5, ATG7, BCL2L11, CARS1, DDIT3, EIF2AK3, EIF2AK4, GAPDH, HSPA5, SLC1A5, TXNIP, WARS1
Column: pnas.2018229118.st14.xlsx-Sheet1-Table_14_qRT-PCR_primers

Genes (92): ABCB1, ACOT7, ADM, AMZ1, ANK3, ARG2, ARL13B, ARRDC4, ATF3, ATG9B, BAIAP3, BBC3, BEST1, C10orf88, C11orf96, C1QTNF12, CCDC34, CD177, CD72, CDC25A, CDKN1A, CHAC1, CHAC2, CHEK1, CLTRN, DDIT3, DUSP1, DUX4, EFR3B, EGR1, EGR2, ENOSF1, FOS, FOSB, FTH1, FUT3, GAB2, GCNT3, GPR179, GTSE1, HES2, HHLA2, HKDC1, HMCN1, HOXB9, IER3, INHBC, INHBE, ITGA11, JPT1, LRATD2, LTF, MT1E, MT1G, MT1H, MT1X, MT2A, MTSS2, MUC21, MYB, MYH2, NCAPH, NLRP4, NUPR1, PARPBP, PCSK5, PDE2A, PDSS1, PIWIL2, PLAU, PLB1, PRG2, PRTFDC1, QPCT, RAB39B, RGS1, RGS16, SACK1F, SESN2, SLC24A4, SLC7A11, SLFN5, SNTB1, THSD4, TNNT3, TRIB3, TROAP, TRPM8, TVP23C, UHRF1, ZNF177, ZWINT
Column: pnas.2018229118.st11.xlsx-GCN2iB_no_Cfz-Table_11_Deregulated_transcripts_after_GCN2_inhibition_GCN2iB_1_µM_48h_in_RPMI-8226_cells_measured_by_RNA-seq

Genes (29): MRPL11, MRPL14, MRPL16, MRPL17, MRPL18, MRPL19, MRPL24, MRPL28, MRPL3, MRPL30, MRPL40, MRPL41, MRPL42, MRPL43, MRPL45, MRPL51, MRPL53, MRPS12, MRPS15, MRPS18A, MRPS2, MRPS22, MRPS23, MRPS26, MRPS28, MRPS35, MRPS5, MRPS7, MRPS9
Column: pnas.2018229118.st06.xlsx-MRPprot_1wayANOVA-Table_6_Abundance_of_TMT-labelled_MRP_peptides_in_RPMI-8226_cells_treated_with_Cfz_750_nM_1_h

Genes (30): MRPL11, MRPL14, MRPL16, MRPL17, MRPL18, MRPL19, MRPL24, MRPL28, MRPL3, MRPL30, MRPL40, MRPL41, MRPL42, MRPL43, MRPL45, MRPL51, MRPL53, MRPS12, MRPS15, MRPS18A, MRPS18B, MRPS2, MRPS22, MRPS23, MRPS26, MRPS28, MRPS35, MRPS5, MRPS7, MRPS9
Column: pnas.2018229118.st05.xlsx-MRPgenes_1wayANOVA-Table_5_Levels_of_MRP_transcripts_in_RPMI-8226_cells_treated_with_Cfz_750_nM_1_h_quantified_by_RNAseq

Paper: PMC8092411
